Gene lists read by software from the paper's tables and supplementary files (Rummagene). Names were converted to human gene symbols, whatever the organism studied; row order is not kept.

Genes (1554): RBM18, GLUD1, CERT1, MED13, TMA16, PAFAH1B1, DYNLT2, OARD1, POLR1B, ZC3HAV1, BTF3, RAP1GDS1, ALG5, ZNF638, SLC25A36, PPP2R3C, MAP3K5, NUP205, MTRFR, POLDIP3, CCAR1, NFYA, CREBZF, TMEM245, CSDE1, IRF2, LRRFIP2, TDP2, ZFX, SLC20A2, IVNS1ABP, BAZ1B, RSBN1, STAU2, XBP1, CKS2, TBC1D14, RNF145, EXOSC6, E2F7, CEP57, LNPEP, PDE4DIP, SNX2, EPRS1, ADAM17, HEXIM1, HNRNPA0, HNRNPU, DDX21, RIMOC1, BMF, KPNA5, STARD7, ATP5PF, TMEM230, RPL15, CUL1, ECHDC1, NR2C2, RPL5, ZZZ3, ST3GAL1, HSPD1, SDE2, CNST, TBC1D23, APPL1, FNDC3A, WASL, ABL1, SLC43A3, MED12L, SNRPB2, SMC3, CBX5, XKR9, MLEC, PXT1, SAFB2, H2BC5, RPL13A, LBR, DDX42, TMX1, CDK6, FLT3, NAA16, SGO1, RNF170, MAP3K20, TPGS2, PIK3R3, RCHY1, RNF113A, CCT5, RERE, TEX10, USP43, SERBP1, NDUFAF2, MPC2, PHC3, SNX14, FAM227B, LRR1, WDR44, WASF1, VEZF1, ERCC8, GANC, CAPZA1, GRSF1, ZNF184, HIPK3, MCMBP, RPS20, TCF3, TM9SF3, POLR3C, GNAI3, WRNIP1, MMADHC, ERCC6L2, YBEY, TSG101, LEPR, IDH1, PRPF4, CNOT4, ADNP, CDC25A, HSPA5, DYNC1H1, CSPP1, ZBTB25, FBXW7, PRKAR1A, SDCBP, SOCS4, B3GALNT2, CCNL1, ZNF622, CLASP1, SFT2D1, RPL36AL, SEC61B, NUP50, CSTF1, PCNP, INPP5D, DCAF6, KTI12, ELP5, INTS7, DR1, COG8, PRPF38B, RNF220, DSE, CNOT9, SMC2, CRTC3, PCNT, AGO3, MID1IP1, PEX6, PAN3, GUCY1A1, SLC7A1, EEF1E1, DDHD1, EXOC6, TMPPE, ABCB10, MRPS30, SLC71A1, HMGN2, TIA1, VAT1L, KLRC4, AASS, RNF135, PM20D2, HDAC2, RPL22, C15orf61, NCOR1, CAND1, SETD2, IER2, TM9SF4, AIDA, RGS2, NSD3, ATG12, COX5A, DUT, MTAP, SMARCA2, DHX36, LIG3, WNK1, THAP2, NPAT, TMEM64, CETN3, NDUFA1, CDKN2AIP, EIF5B, TRA2A, MIA2, SGTB, CCNT1, ALG2, SYK, BBIP1, BMPR2, RPS6KB1, CRTAP, TAF4B, MED13L, GIN1, SCAF4, UBXN7, TRIM59, PNN, KLHL9, HIF1A, HAUS3, SEC22B, HNRNPK, POLR1D, MCFD2, NIF3L1, FBXO38, ABI1, TCEANC2, TGIF2, SREBF2, TSEN15, SLC11A2, CTNNB1, C5orf24, ZNF706, THOC2, DOLK, USF1, ATF2, XPOT, SCFD2, MSL2, EHBP1, WDR82, PGAM5, RAF1, KNTC1, CCDC117, YTHDC1, RPS26, MFAP1, HASPIN, CEP192, PET117, PEX1, DUSP22, NCSTN, STT3B, WDFY4, FUT4, CTR9, TRIM13, ZDHHC2, SLC31A1, UHRF2, UBC, BTG1, MOB1A, TLNRD1, TSLIG2, ABCE1, PTPN6, FOSL2, SEH1L, YBX3, PKP4, TRAPPC6B, ZC3HC1, ECPAS, AKAP9, ZBTB26, FGD6, TAB2, G3BP2, SOS2, RAB5IF, NFAT5, HNRNPR, ATL1, RNF4, PLEKHF2, SOS1, UBXN2A, SELENOI, GMNN, SPRED1, IQGAP1, CSNK1G1, ZBED4, CDKN2C, GOLIM4, PPM1K, MANBA, FEM1C, MTHFD2L, PAIP1, RWDD1, ARK2N, TAPT1, ERO1A, ITGA4, SCFD1, SINHCAF, MND1, APBB2, SPCS3, SET, RAB9A, SLC7A6, NME1, USP33, TCAF1, KCTD20, DGKE, PROM1, HNRNPUL2, DYRK1A, EXOSC8, VDAC2, TXN, CALR, KTN1, TPD52L2, SOWAHD, KLHL15, FKBP15, GTF2E2, YBX1, EIF2A, CANX, SC5D, SETD4, NLRP3, USP34, HSPA9, USP47, YME1L1, RBM5, INO80D, METTL3, SHOC2, TRIM8, CCNT2, MON2, YAF2, SYPL1, HEXB, CHEK1, BEND4, TBCA, USP25, RAB10, SNTB2, GRPEL1, UBTF, MRC2, OIP5, CREB3L4, ABHD10, ZNF655, RIPK2, SPN, CRCP, WASHC4, CYB561A3, TUBD1, MDH1, DDX24, ZRANB3, PLAA, RSRP1, DNAJA2, RBM7, BCAT1, AP4S1, NSD2, NAA38, TTF2, TRIAP1, KLF6, MARCKS, PELI1, STT3A, PUS10, NUP188, ELOVL5, ANKRD17, MBLAC2, RPSA, ZFAND6, ARL15, PSPH, NDUFS1, FAM120AOS, EIF4E, MRPL47, LMO4, THNSL1, PSMA5, KLHL28, DTX3L, RUBCN, LRP6, GANAB, PEBP1, DOCK4, SRGN, EMC3, NKIRAS2, KDM1A, ESYT2, VPS13C, RAMAC, CHAC2, PLXDC2, BKGD, MTO1, TMEM65, SNU13, ZNF326, TRAPPC2, CSGALNACT2, C3orf38, GAS1, LIN9, PPP2R5C, SMIM19, ANAPC13, TTC39C, ZFC3H1, KIF2C, KIF15, SLC38A2, ARL8B, CD58, SLC3A2, FANCM, SEPHS1, RBKS, GTF2I, FAM76B, RBM25, CENPU, PTP4A1, NUDCD2, TRIM27, COPA, METTL9, KRR1, DNM1L, PTPN2, CSTF3, LATS1, RBM14, IMP3, ABRACL, DAD1, RPL10, XPO1, MCU, WSB1, POLR3E, STRAP, INTS8, HAPSTR1, N4BP2L2, ACADM, NUDT5, TTC13, PRORP, CELF1, PPIG, BCL7A, TUT1, OXCT1, EZR, YY1, CYP4V2, RDH10, MOB4, IGFBP7, HDAC1, RBM48, KCMF1, CDC123, LRIF1, ARID2, PHF10, DIABLO, GALK2, FBXO42, JMJD6, GADD45B, HSPE1, HHEX, PBRM1, RAD17, FBXO11, LRRC41, ZMYND8, RBM12B, VAPA, ADSS2, C21orf58, CNOT8, TBC1D5, KDM5A, USP48, MKLN1, NBN, ZNF302, ACTMAP, LMBRD2, GCNT1, TBC1D15, SLC25A40, HMMR, KRCC1, SF3B1, RPL23, TLE4, VRK2, EIF4G2, PIGL, TRMT13, MAT2A, SMAP1, RAPGEF6, FBXO36, ZC3H10, CCDC18, CTCF, GTPBP10, NAA25, LUC7L3, CCDC88C, NOCT, ENKUR, MIER1, BROX, TSLIG3B, ARL5B, UGCG, RNF2, UQCC3, CPSF2, APIP, KIF20B, DPY19L4, PDZD8, TRPM2, TRA2B, ADGRF3, TGS1, ZNF22, TM7SF3, DEPDC1, ATM, KMT2E, CCDC174, TKFC, CNIH1, PPA1, IRAK3, INO80C, TADA2A, DBF4, TCEA1, P4HA1, AMD1, LCP1, CCDC97, ACTR3, METTL23, MRPS18B, EXO1, KIF20A, ZC3H4, CHERP, USP37, LRRC40, CBFB, CELF2, PEX13, FASTKD1, RPLP1, CDK12, DSCC1, PHIP, CREB1, GBA1, ELOA, ZFP36L1, ADPRM, CAAP1, TPD52, ZSCAN31, RBM23, CDCA7, ATAD5, REEP3, USP1, RINT1, IFI27L1, PLAG1, BRWD1, SYNCRIP, REST, LIAS, PRKCE, HDLBP, GSK3B, SUPT3H, THAP4, MAP3K1, RNF7, LNX2, WDR74, ARPP19, LTAP1, POGZ, SOX7, MATR3, CPSF6, DDIT4, UHMK1, PRR4, CDC42, TRIP12, RPS6KA3, TUBA1B, PPP3CB, S1PR4, CAB39, PICALM, UGGT1, ATR, UBE2L3, ANAPC10, PMAIP1, EIF2S2, SETX, LONRF1, ARID1B, TMEM248, LRRC8B, CNOT2, STAG1, TRIM25, C12orf60, HMGCR, TATDN1, HACD1, ERMARD, ATP2A2, TMPO, DYNC1LI1, USP15, PSAT1, ASH2L, LARP4, CEP76, MPHOSPH10, LPXN, TMEM165, NLN, UHRF1, YWHAG, FAM91A1, SLC39A6, FLVCR1, SCYL2, DCAKD, RNF121, ETS2, PHGDH, GPBP1, PPM1D, SPATS2, EEF1B2, UTP15, IDI1, WDR4, RBM33, VRK1, GNL3, CENPC, KLHL42, C12orf57, UBASH3B, CATSPERD, OTUD6B, FUS, KIF2A, CCNY, IGF1R, REEP5, SCAF8, PIKFYVE, BMPR1A, WDHD1, PBX3, ELP4, ELF2, BRK1, UBE2D2, ATP5F1B, SERTAD2, LRBA, ERAP1, PSMG2, HMGCS1, TFB2M, WDPCP, ANGEL2, QKI, SIK2, HMGA2, IRGQ, TAMM41, RRAGA, PKNOX1, E2F2, SLC38A1, COPS2, BCOR, RPS15A, ZWILCH, EFCAB7, EMC7, LEMD3, TMEM87A, MTBP, COQ10B, NRF1, SLFN11, RPS3A, SKP1, DESI2, VIRMA, ODC1, WTAP, CSKMT, TAF9, SLMAP, ZBTB41, TNRC18, USP22, MRRF, ING2, CGGBP1, LPAR5, NF2, ZNF639, SMCHD1, GDI2, DBR1, PHB2, ATAD2B, PSME3IP1, SRFBP1, IMMP1L, U2SURP, BRD2, DNAJC7, SENP6, PRKAA1, C6orf52, DNAJC9, LAMTOR5, SIKE1, GLG1, MEF2C, VPS9D1, ASAH1, CNDP2, MORC3, UNC50, ZFP91, BRIP1, PTMA, JARID2, EIF4E2, NOL7, FKBP3, POLR3G, NOP58, HNRNPF, RIF1, CDK19, PPP4R3A, RPL4, LCP2, CCDC6, SRPK1, TSC22D2, PDHX, GNB1, FH, EIF3J, XRN2, MASTL, RCSD1, CCT6A, CDKN2A, SGK1, MGME1, HEATR1, KIAA1328, RPRD2, CAGE1, WBP4, TRMO, TCTA, CEP350, ELP2, TBCC, HDGF, ZFP30, ATRNL1, SERINC1, VGLL4, FAF2, SNRPF, STRN3, DCAF7, CALM2, FSIP1, PPP1CC, MAD2L1, GNG5, ZSWIM6, AP2B1, DMTF1, RNASEH2B, MAPK14, PCNX1, RAD51, TXNDC9, GOLPH3, WBP11, NFE2L2, BABAM2, NME1-NME2, ABHD18, RRM1, RNF111, LACTB2, TMEM60, AAK1, TCERG1, DNAJC25, SARAF, TMEM138, TRIB2, TMF1, FYTTD1, PCMTD1, MFSD8, CHMP5, CSNK1A1, PKN2, TOR1AIP1, TAF1D, PPP3R1, IFT74, SAFB, TOGARAM1, ERH, PNISR, CERS6, NEK7, CDKN1A, PAFAH1B2, HSDL2, EEF1A1, MTHFD1, OGT, TBPL1, SS18, APP, HEXIM2, RWDD2B, SEC62, ZHX2, KNL1, NDUFA12, SLC20A1, SLC39A1, EDEM3, SFT2D3, CEP250, FAM43A, UBAP2L, PSD3, CIP2A, ZBTB1, MARK3, MBIP, PNMA1, KLLN, GPX1, PRSS12, HNRNPA2B1, PRELID3A, CEP120, AGO2, TRMT61B, PSMD6, FBXL17, IL7R, WAPL, EBF1, HMGB1, TMSB4X, RNF138, UBE2N, NCOA2, CYP51A1, PRDM2, THAP6, SMAD1, RUNX1, DZIP3, DNAJC13, SHLD2, RSPRY1, RPL37, KLHL11, PPP1R10, AFF1, BAG1, TTC14, ZFR, BRCA2, PHF19, HIVEP2, NEK9, UBR1, GLMN, RDX, TSPYL1, HS2ST1, POLK, MTR, RPL3, LSM14A, ACAA2, TXNRD2, TLK1, TOP1, RO60, USP6NL, TBL1XR1, WDR75, ADAT2, FAM120A, PRDX1, IGF2BP3, SUV39H2, MLLT10, NGLY1, SMC6, SNX5, TIGD1, ATXN2, ENOPH1, THAP1, PSMA3, RSRC2, LONP1, ITFG1, NSMAF, MAP4K4, TIMM21, RIOK1, AKIRIN2, TOPORS, MAT2B, HNRNPA1, SKA2, RTN4, PPP1R15B, FOXP1, NUFIP2, DTWD1, COA5, ANP32B, IPO7, GPHN, DIS3L, ASXL1, PCK2, SLC30A6, KDM2A, HMX3, SERP1, GINS1, MCCC1, RPL29, SELENOT, GLB1, G3BP1, MTMR12, CKLF, ZKSCAN3, MEX3C, NDC80, SETD5, ATPSCKMT, BICD1, BRD8, VEZT, RPL9, CNTLN, LIMD2, RAB33B, RFX3, DNAJC25-GNG10, ZBTB2, MGAT2, HP1BP3, AGBL3, EFR3A, GNAQ, ZCCHC2, KLF7, USP4, COMT, SLC39A9, NIP7, ANAPC5, OCIAD1, TMEM131, ZNF189, RNF130, DEGS1, PLEKHO1, DIDO1, ARGLU1, UBE2W, DDX3X, OSBPL11, EP300, PYCR2, ACCS, KPNA4, HNRNPDL, PIEZO1, ILF3, ZNF276, ARV1, NDUFAF1, MTERF4, KIFC1, CLK1, BAZ1A, LAMP5, DDX1, LRIG1, ANKRD11, UBE3A, LARP1B, SLC12A2, MINPP1, MARS2, UBE2K, EMSY, RPL31, N4BP2L1, MED14, MTCH2, IARS1, RPS7, KDM6A, METAP1, TUT4, RNF146, DRG1, PLEKHG3, DICER1, MTDH, SNRPA, STK4, FBXO15, EIF1B, CUL4B, MRFAP1, SUMO2, DDX6, MPZL1, ATG4B, PYM1, XRN1, MRPL1, ZBTB37, SAP30, RARS2, PANK2, VHL, TWF1, MAP4K5, USP3, ATAD2, KDM3B, ERBIN, MBNL3, ANKRA2, HDGFL3, TSHZ1, SH3GLB1, NOG, ZNF280D, TMBIM4, RREB1, STAG2, VPS13B, STAT1, TNPO1, SNX1, POMP, CEBPZ, ZNF766, RPL37A, EPB41, REV3L, TRHDE, ABHD4, ZNF592, NACA, THUMPD2, ST7L, GTF2B, SPEN, PAX5, PTGR3, SELENOH, YWHAQ, VPS72, NDUFB5, PRP4K, RAB27A, NDUFB9, HMGN4, RNF19A, AGPAT5, SLC25A32, METTL4, ZBTB4, UCHL5, TYMS, MIDEAS, TEX2, TOMM20, RIGI, ARF6, RIOX2, FXN, ROCK1, PRPF38A, SNTB1, EIF2AK3, MGA, NDUFV2, PIK3CD, PDS5B, DDX17, MSH3, ZBTB35, CDK17, PIGN, BPTF, TTC9C, ARF1, MCM3AP, USP12, STOML2, NUDT4B, EMG1, MAP4K3, BIRC6, TXNL1, MAML1, APOLD1, LDHA, INTS5, HMGXB4, ARID5B, DEPDC1B, HOOK3, AFG3L2, NGRN, SLC16A1, TM2D2, PPP1CB, WDR76, KCTD3, ATP11B, ADAM9, ZNF197, PAK1IP1, GGPS1, TRAPPC13, PPA2, ENC1, CHST11, PAK2, CCDC90B, MEIS1, PKIB, SEC11A, PPP2R5A, DEK, PAXBP1, HMGN3, ATP8A1, OXA1L, TUBA1C, GATC, PDE3B, LARS1, TRIM23, ELOVL6, CWC27, EID1, FBXW4, RPAP2, CAMK2D, ANKRD12, MRPL19, PTEN, NUDT3, UBA2, THUMPD3, TMED5, NDUFB1, CCDC148, MYLIP, ASB3, CCNH, AP3S1, MAN1A2, BAG2, PRDX6, DCPH1, MTIF3, ADAR, HMGN1, ARL6IP5, STK17B, CUL3, GEN1, SIRT1, SUPT7L, DNAJC2, USP24, ZBED5, SUPT4H1, CCDC47, MRPL50, RPL34, CDC26, RASSF3, COX20, PKM, MKRN2, C11orf71, STAU1, MED21, CEP85, PSMA1, ACOT13, RHOH, USPL1, MED23, ERG, CD164, SPRY2, PCNX4, BLK, G2E3, SPIN1, AEBP2, CNOT6L, SKP2, RELCH, LRRC8C, H2BC9, APBB1IP, ACACA, PCBP1, CSE1L, GPR176, PTCH1, ILKAP, TNKS2, MINDY2, TMEM68, MEF2A, ARID4B, CDKN1B, C18orf54, MFSD11, PCNA, POLD3, WAC, PHKB, TRNT1, NAF1, SP3, POU2F1, PLK4, LSM6, LITAF, HADH, NR3C1, CTDSPL2, TRAPPC11, SLC33A2, ZFP36L2, RPL17, PRDM10, GGNBP2, CACYBP, PRH1, SNRPC, H2BC12, COP1, FKBP5, CALM1, AURKA, SOD1, TTC7A, KIF11, DCP1A, FAIM, FMNL2, HSP90B1, CCDC88A, ZNF747, UBE2Q2, STC2, FRYL, PHTF2, VDAC1, PPAT, PPP1R2, CCDC85B, NT5C2, SZRD1, NDUFC1, PRMT6, BNIP2, LMNB1, OFD1, DCAF13, SETD7, YWHAZ, R3HDM1, PRR11, MRPL13, PTPN4, EPS15, LYRM2, NRROS, PAWR, SMIM15, RAB3GAP1, ZFAND5, PGM2, CPNE8, CITED2, SLC2A3, AGPS, CCDC77, CAPRIN1, FAM135A, MSANTD2, KIF5B, PLPBP, ATL2, MCEE, CCND3, OPA1, HELZ, KAT6A, ATXN7L3B, BACH1, OPN3, CDK14, RMND1, DTL, DGKD, ABHD12, RALY, UBE2J1, POLR2A, H3-3A, SLC4A1AP, ZCCHC8, RSBN1L, C15orf40, ARL5A, WDR37, ERLEC1, OTUD4, RNF115, NUDT4, RNF11, SCO1, LIN7C, PPP1R12A, AK3, TP53BP2, DDIT3, REPIN1, NSUN6, PEX3, STK39, CEP63, ZNF614, ADK, CAT, EZH2, ELF1, UBQLN1, MDN1, OGA, RPL10A, AZIN1, ARHGAP25, FLI1, CHCHD7, NDUFAF7, ZNF292, SEC31A, CDC37L1, JADE1, LEPROT, CDC40, ANKRD40, ANPEP, BZW1, TTC21B, HNRNPA3, IWS1, UBXN4, EIF3A, DCLRE1C, TM2D3, EPC1, SDHAF3, LRCH3, DNAJB14, ESCO1, RFWD3, RTL10, TGFBR2, CRKL, ETV6, SETD1B, PAICS, RBM15, TXLNG, PGBD4, PARP9, ZC3H12C, RICTOR, PHLPP1, GNB1L, TCF12, H2AZ1, GOPC, DEPDC4, ZNF576, UQCRH, TMEM59, TIAM1, NKIRAS1, ITGB3BP, TRAF3IP2, NCK1, EBAG9, TASOR, LEF1, MIS18BP1, PPIL3, VPS35, DDB1, IRAG2, AMMECR1, SSR3, FUBP1, HNRNPD, FBXL5, RPL41, RMI1, CHPT1, PPP1R21, ARHGAP15, TTC32, DHFR, NAA15, MYO1B, CTSC, SASS6, EMB, UBE2D3, MICOS10, MCM3, KIAA1143, CLDND1, DNAAF2, ADD3, NUSAP1, KDM4C, ATF1, JUNB, RPL21, CHSY1, ZNF714, NFKBIA, CBX3, DIMT1, ATP2C1, RAB14, GABPA, HINT1, RHOA, ZNF143, RNF139, MYC, ZHX1, CDC73
Column: mmc3.xlsx-a_and_b-x
Caption: and identified 11,013 genes directly bound by the RUNX1 protein (Figures 6A–6D and S5A; **Table S5**)  Table S5. RUNX1 ChIP-Seq Target Genes, Related to Figure 6

Genes (585): ACTR10, VCL, KLF12, SOX11, TSFM, FNBP1, FANCL, ERLIN1, RCC1, RTF1, KLHL20, ADGRA3, ANKRD49, LONP2, C21orf91, DHFR2, PLCL2, FJX1, RNF34, LPIN1, GREM1, HECTD1, NME6, DCTD, DHX9, MACROH2A1, BCR, ARL1, GOLGA7, HSF2, FARSB, UBQLN2, ABITRAM, ZMIZ1, MAPRE2, FHL1, NARS2, CLIP1, UBE4A, ANXA2R, KPNA3, KMT2C, CLTA, CDCA4, ZBTB33, CCDC14, IKBIP, CIITA, TICRR, FNIP1, SUSD6, CYFIP1, FBXL4, CHD7, RNF168, PPM1L, OSBPL8, DNAJC19, TBC1D4, MAPK1, CDC42EP3, SPTAN1, NSUN3, PDCD5, OXR1, LIN54, NECTIN3, ZNF217, NR2C1, SVIP, IER5, HMGB2, ACAD11, LRRC27, SUCLG1, METTL15, SATB1, ZFYVE16, C9orf85, TUBG1, PHF6, AKAP1, PPP3CC, IDE, CHIC2, MTRR, SSBP2, PIGF, ROMO1, ATXN7, FBXW11, TRAM1, GNAS, STK26, RNF38, ZC3H15, TBK1, DPY19L3, SYT1, FASTKD3, RESF1, CLNS1A, FAF1, H2AX, GOT2, SLAIN1, ID2, B3GNT2, S100A10, PRIM2, RBM34, ARHGEF12, C5orf22, NUDT6, SKIC3, RPP38, CHD1L, MRPL18, CENPW, TMEM41B, ASAP2, ZNF83, LDLRAD4, HARS1, PRIMPOL, PIK3CA, ITGB5, CEP78, CTBP2, NUP37, UBP1, ATP1B3, ANKRD46, ZFHX3, PTGER4, CCSAP, BUD31, HOXA6, REV1, PI4K2B, ATL3, JMJD1C, PDCD11, CLIC4, MBP, GMCL1, TCP1, NFS1, SLC39A10, SPPL2A, IGF2R, ZNF394, CENPQ, FRMD4B, GNAI1, STK17A, AFG2A, MBNL1, GPR63, EPB41L2, ST6GAL1, HMGN5, B2M, SPIDR, LEPROTL1, RPF1, CGAS, TASL, RAB3GAP2, CCT8, WDR1, KBTBD2, INTS12, FAM133B, GSPT1, DROSHA, USP13, SGO2, DAGLB, CBLB, BMP2K, GFPT1, YAE1, ABHD15, TMED7, RIPOR2, FAM53B, RTCA, HIGD1A, FBXO33, FBH1, TMEM70, ZNRF1, ADIPOR2, NT5E, TNFAIP8, ZNF800, TNIP1, CLN6, CLASP2, CPSF3, CLEC2D, PTPN12, IDH2, QSER1, JAK1, KCNQ5, CHD9, SUPT16H, VLDLR, MDM2, LRCH1, FOXO3, SMAD4, DOCK11, TBC1D8, ANKIB1, NCAPH, FUT8, IFNAR2, HERC1, DIPK2A, GABPB1, DCAF10, PYGB, IRF2BP2, ACTG1, LIMD1, TOP2B, ADH5, ETNK1, TMED7-TICAM2, TMBIM6, PREX1, RFXAP, CBX1, TBCCD1, SPART, CSNK1G3, PDLIM1, ANKRD16, PROSER1, RPS23, IKZF2, BCL11A, PPID, LYPLA1, PDAP1, TTBK2, ILK, PDE12, TRIM24, GAB1, RALGAPA1, FRY, AFF4, PDE7A, KLF3, WEE1, SMAD2, ANP32E, CDKN3, ANO6, GJC1, RHEB, CACNA2D4, TRAPPC10, ATP5MK, CEBPA, HOMER1, KPNA1, TES, ARAP2, LIMA1, ZBED11, ITPRID2, PRMT3, STARD4, ARSK, MKI67, NNT, BCL2, USP38, ADAM10, RANBP9, TAF5L, ATAD1, KHDC1, MYB, ZNF398, ALKBH5, HERC4, RAPGEF1, LRP5, LYN, DCP2, AMOTL1, GSTO1, DCAF16, TOP2A, SLC30A9, CISD2, NETO2, ZEB2, COCH, CPAP, ACSL3, PTBP3, DUSP1, TTL, MAGI3, SMARCA4, RFX7, NHLRC3, CPEB2, ZNF410, STK38, VPS26A, MGAT4A, UGT3A2, LMO2, CCDC138, ZNF33B, HOXA10, RUNX2, RASSF2, TP53I13, PUS7, TGFBR1, NFATC3, RPL36A, CCDC82, MTMR10, RC3H2, RIC1, SIAH2, AKAP13, TTI2, SEMA3A, MAN2A1, MRE11, HOXA7, EIF4EBP2, CFAP97, PFKFB3, SLC1A4, NIPBL, SRP14, STMP1, NEDD1, EDEM1, PRADC1, ITGB8, KCTD12, MRPL33, SLC25A24, SOX4, COPB2, CCT7, CCT4, CXXC5, APAF1, DCK, NCAPG, PEX2, TTPA, NT5C3A, SEC24B, DPYSL2, PIK3AP1, VPS36, PITPNC1, DONSON, TXNRD1, HARS2, EED, AUTS2, BCL2L11, KLHL8, ABHD3, STAM2, AGTPBP1, CENPE, ME2, PTK2B, GALNT2, SAMHD1, SMC5, RBM6, C2orf69, BUB3, BTG2, HLTF, EIF4ENIF1, CXCR4, CYTIP, ANKRD33B, ACAP2, PARPBP, CYTH1, ITPR2, ELK4, HSD17B11, MACIR, PRPF39, NEDD8, SERINC5, IRF1, SLC33A1, ELK3, PTP4A2, SNRNP48, CD2AP, AZI2, AP3M1, TPBG, FAM78A, C12orf75, FBXO7, PSME4, MMP14, ELOC, AP1AR, CASP3, GOLM1, RRP8, PPP2R5E, CACNB4, TPP2, DNAJB6, GSTCD, TOMM5, DENND5A, COX7A2L, IRS1, WDR47, GMPR2, CRIPT, KATNAL1, KANSL1L, ARIH2, PIK3CG, STAT5B, MELK, EVI2A, POFUT4, BRD10, BLOC1S4, PTPN9, UBA5, GTF2A2, RYBP, OTULIN, MRPL57, LRRC1, STAM, RB1, IKZF1, PAX6, ST13, NDE1, UBE2B, KIF23, FBXO34, EXO5, ROBO1, LTV1, NDUFS5, ELP1, SPIN4, MSH6, FRAT2, SDHA, GPCPD1, PARK7, ZNF670, CHKA, CDK13, VPS13A, SNX25, DUSP10, TESK1, AK2, JRKL, RCBTB2, TSLIG3A, HOXA9, ABHD17B, TGIF1, CORO1C, EVI2B, DIAPH1, COX6C, KIF18A, CYREN, RTTN, FRS2, TGOLN2, RTRAF, SLC35A3, THOC7, SPTLC2, NIN, KRIT1, BCL6, CCDC69, GLRX5, CDC5L, CEBPG, DMXL1, CD47, XPNPEP3, FNBP1L, ZNF397, SMARCC1, SRP54, PRR14L, SNRPG, HLX, ISL2, CCDC127, MANEA, HELLS, ATF7, BID, MAP2K1, OTUD1, CREB3L2, FIBP, GAS2L3, ARHGAP21, GALNT7, LYSMD3, MTIF2, TIMMDC1, RAB12, BUB1, MYL12A, RBBP8, SAV1, RETREG3, CCNC, C9orf40, VPS54, SKA3, LPIN2, CARNMT1, ZNF804A, PDCD6IP, WWP1, TDRD3, SLC43A2, MDFIC, KLRK1, SEC24A, PELI2, AFG2B, PALM2AKAP2, MYL12B, PLD1, SH3BGRL, TOMM34, SESTD1, BRD1, CDC50A, PHC2, SLC39A8, MYCBP2, MMD, MCUB, SLC30A5, EPN1, EEF1AKMT1, ITGB1BP1, ZCCHC7, MMUT, WHAMM, FBXO5, TWIST1, CALU, SMARCA5, GMPS, ZBTB10, URB2, NAB1
Column: mmc3.xlsx-a_and_b-x_1
Caption: and identified 11,013 genes directly bound by the RUNX1 protein (Figures 6A–6D and S5A; **Table S5**)  Table S5. RUNX1 ChIP-Seq Target Genes, Related to Figure 6

Genes (113): TRAPPC8, CMSS1, BTAF1, RPL24, PIK3C3, C8orf76, CENPV, NUDT21, PPTC7, NBAS, ILF2, TRAF7, MED28, MOCS3, PCLAF, SLIRP, SRSF3, ZNF689, TRMT11, FGFR1OP2, CMC4, RWDD4, CYCS, TARBP1, RNF13, CD96, MAGOHB, KBTBD3, SRSF8, TASOR2, SRSF11, ARHGAP17, WDR26, ORC3, ORC1, CDKAL1, QRSL1, EIF4H, CCNB2, SREK1, ASPH, GNPAT, RECK, MTCP1, DPM1, EIF3E, PIK3R1, SACK1D, OGFOD1, SCAF11, INTS13, ZNF92, ZMYND11, GPATCH8, IFT80, RPL38, PUDP, RPN1, SFMBT1, NSMCE4A, ZNF770, BRCC3, GUF1, PSMA6, ARPP21, FOXK2, FIP1L1, PSPC1, TOB1, GORAB, RPS27, RPF2, ARRDC3, SRSF2, GNB4, RTN4IP1, GLA, SRSF4, MCL1, MED17, ZNF487, PSMD14, ANP32A, POLR1F, SREK1IP1, SPECC1L, SMC4, TYW5, LRRK1, CHD1, HNRNPH2, FSAF1, RAB30, SNX13, ORC6, AASDHPPT, DERA, YLPM1, RBM26, NONO, GOLGA4, PPFIBP1, MCM10, ALKBH1, CRLF3, RBMX, ZC3H7B, CTDNEP1, METAP2, RAB21, ASPM, PRPS1, ZFAND1
Column: mmc3.xlsx-MLL_N_C_AF4_C_K79_K4_not_RUNX1-x
Caption: and identified 11,013 genes directly bound by the RUNX1 protein (Figures 6A–6D and S5A; **Table S5**)  Table S5. RUNX1 ChIP-Seq Target Genes, Related to Figure 6

Paper: PMC3607232 (part 8 of 8)
